Source: Rummagene, which extracts columns of genes from supplementary tables. Genes are given as human symbols even where the study used another organism, and not in the table's order.

Genes (47): STAMBPL1, CXCL3, TIGD5, SOD2, B3GAT1, INSL3, LRRN3, SLC16A6, TNFSF15, OAS1, ACKR4, PTX3, NKAIN1, INKA1, PRDM13, RXFP2, HPS6, CCDC71L, GSAP, ZNF583, RARA, PITX2, GUCY1A1, RSAD2, CSF3, NAMPT, SLC39A8, RHOH, PPP1R10, TMEM150B, HAS2, RSPO3, FAM89A, NR1D1, IFIT3, PLAU, RGS18, MX2, CYP7B1, APOL3, MAP7, FGF2, P3H2, C17orf113, OAS2, CXCL6, OASL
Column: elife-46339-supp2.xlsx-c_up_in_dICP0_ICP4_negative-Gene_name
Caption: anti-viral genes IFIT1 and IFIT2, were specifically upregulated in the ICP4– population (Figure 2D, **Supplementary file 2a**)  Analysis of genes that are upregulated in ICP4-negative sorted cells.(A) Genes that are upregulated in ICP4-negative cells (afer wildtype infection). (B) GO annotations associated with genes from tab (A). (C) Genes that are upregulated in ICP4-negative cells (after ΔICP0 infection). (D) GO annotations associated with genes from tab (C). (E) Transcription factors enriched in the promoters of genes from tab (C)

Genes (15): PCSK5, SRGAP1, ADAMTS1, MSX1, H2AX, NEFM, CCNL1, RBBP6, FUS, GTF2F1, MT-CO1, GATA6, MT-CO3, BRD2, NOP56
Column: elife-46339-supp1.xlsx-a_up_in_wt_highly_infected-Gene
Caption: the two clusters did not indicate upregulation of the anti-viral response in cluster 1 (**Supplementary file 1a**)  Differential gene expression identified by sRNAseq.(A) Genes that are upregulated in highly infected cells (wildtype infection). (B) GO annotations associated with genes from tab (A). (C) Transcription factors enriched in the promoters of genes from tab (A). (D) Genes that are upregulated in highly infected cells (ΔICP0 infection). (E) GO annotations associated with genes from tab (D). (F) Transcription factors enriched in the promoters of genes from tab (D)

Genes (84): BRD2, PTMA, GTPBP4, YTHDC1, HNRNPA2B1, RBM39, HSPA1A, MT-ND1, CELF1, SAFB2, TNFRSF10D, PPP1R15A, RSRC2, RBM33, COL1A1, ASH1L, PLK2, LSMEM1, TUBB2A, FUS, RNF168, SCAF4, KPNB1, CDK6, JUNB, HIVEP2, SLC16A1, MT-CO3, NOP56, CCNL1, IFRD1, TSPYL2, ZNF26, EIF4A2, ZMYM2, POLR2A, RBM25, HSPA1B, ELL2, EIF1, NUFIP2, SRSF2, CCN1, HLA-E, MT-ND2, BCL2L11, DGKH, NFKBIA, CLK1, DNAJA1, ADAMTS1, NFAT5, FOS, ARL6IP1, GADD45B, GADD45A, IMMT, PRP4K, NUP50, CPEB2, CCNK, DDX5, HNRNPAB, ZNF654, RBBP6, H2AX, PCYT1A, TNRC6A, RASAL2, CDKN1A, UBC, MT-CO1, CHD2, HNRNPH1, HNRNPH3, CTR9, ARID4B, KIF1B, YY1, FBXW7, SRRT, ADM, CCNL2, RASD1
Column: elife-46339-supp1.xlsx-d_up_in_dICP0_highly_infected-Gene

Genes (522): MUC5B, STPG3, LDHD, IRF7, FAM124A, FPR3, TENT5B, COL20A1, LRRC14B, ITGB4, GPR25, PLEKHS1, NPIPB13, CPLX2, UNC5A, DDN, NKX6-2, F2, CNNM4, H2AX, RDH10, H4C3, CDKN1C, LY6G6C, MAFB, RIPK4, POU3F2, EVPL, EEF1A2, PMAIP1, NXF1, EXOC3L4, NT5DC3, GCSAM, STPG4, KLF1, NALF2, SLC25A47, SIX2, KDM4E, CA2, SACK1E, SLC43A2, PYDC1, RRAD, PRAMEF12, CITED1, PTF1A, HGD, SFN, RLN3, MKNK2, IRX5, FNDC9, ALDH1A3, RPS2, KCNG3, LGMN, DMRT3, IDI2, MUC5AC, ART3, TENT5C, EFNA2, OLIG2, GCM1, MPPED1, SCAF4, CHRNA3, MAP3K21, GATM, SPATA46, HAPLN3, POMT2, FAM229A, NGFR, ESRP2, ADAP1, HRH1, MAFA, GFI1, PGPEP1L, PABPN1L, BMP8A, CDS1, ZNF385C, MNX1, OPRL1, NKX2-4, GRHL1, CCNP, RASSF5, NPTX1, IRX4, TLX1, FAM177B, KCNA1, GBX2, MSH4, MZB1, TOB1, HES4, CALY, HUNK, NEUROD2, CDKN1A, EEIG1, OR2I1, ADGRF4, CRIP1, HIGD1B, PPIF, RBM14, VGF, FSTL3, S100A9, SEPTIN4, KISS1R, RAB25, CCDC27, BRD2, FZD10, RAX, H4C12, GATA3, PCDH8, FRG2, PSPN, AQP6, ZNF48, TMEM151A, ZIC2, IL6R, HSPA2, FZD9, NPTX2, INA, UTF1, CCDC163, DIPK2B, AURKC, IL13, NKX3-2, UNCX, SEMA4D, BARX2, ADRA2C, BARHL2, MAP3K8, FAM222A, KCNC1, ATF3, FGFR3, LHX2, WHRN, GJB7, RYR3, NRARP, RASD1, MSANTD1, FOXH1, SOX11, CNKSR1, NUTM2G, IL3RA, HLA-DOB, JSRP1, GPR37L1, OR2K2, DRC7, TPSD1, JMJD6, PDCD1, TLX3, LRCH4, FGF4, RASGEF1B, BSX, TMEM210, TMEM151B, GALR2, AXIN2, PCDH17, GAST, PRSS37, LEF1, BCORL1, TUBB2A, TLX2, CYTL1, GAREM1, NKX1-1, PLK2, C1orf162, SP6, COCH, TPRN, GADD45G, ESX1, KCNK5, LRRC25, PALM3, AXDND1, SLC10A4, CBFA2T3, CHRFAM7A, IRAK2, WT1, CLDN3, TBR1, HBQ1, SHH, KCNJ5, SPATA2, DNAAF3, PRLHR, FGF18, ESAM, GADD45A, EIF4E1B, CD300E, RND1, IFFO2, SCGB3A1, JAG1, MSX1, GARIN4, CXCR4, GNLY, MAF, NPAS3, ELF3, KLF18, NR2E1, LYPD1, MARVELD3, MEX3B, PRAG1, KCNG2, ID4, LYPD8, PEAK3, RPRM, TCN1, TMEM95, MISP3, C8orf89, AMBRA1, NR3C2, SPMIP3, ZAR1, IRF4, NEUROG1, GPR50, KIF1A, LONRF3, TMEM163, DLL1, PPP1R36, HPN, MADCAM1, TRIM71, C11orf96, TMPRSS6, H3C3, PHYKPL, ELL3, APOL4, DNLZ, PCDH19, CDH23, FGF8, RTL1, LSMEM1, SMAD7, HSPA6, ZDHHC11B, CRB2, CLDN6, GTF2F1, ZNF296, ELAVL3, CNTN2, STX11, SLC30A1, ALKBH5, DHH, LHX1, RNF19B, NAT16, EFNB1, PTK6, CPB1, AVPR1A, TRIM43B, SERTAD1, ZNF503, KLHL14, WFIKKN1, PHLDA2, KCNH2, LGR5, ANXA2R, HAND1, SP5, SLC34A2, GPR3, KCNQ2, CD24, TRPM2, GATA6, TCHH, HBEGF, GRIN2C, EPHA2, H2AC8, P2RX1, CASKIN1, JUNB, H2BC26, KLF5, GUCA2A, PRKCG, RTBDN, BCL2L11, PEG3, C1QTNF9, CYP26A1, FGF22, DLEC1, RASGEF1A, ABTB2, EOMES, PDGFA, BICDL1, B3GNT4, YJEFN3, CSPG5, MAP3K19, GPRC5B, DRD4, LRATD2, HMX1, SLC18A2, GNRH2, TRIM9, MSI1, TCAP, MUC2, SLC44A4, TMEM278, DUSP4, CIMAP1B, GJB3, AMN, AZU1, NPC1L1, TNFRSF10D, RBM24, FOXO6, DAGLB, ICAM5, RNF151, SLC18A3, NTNG2, HEY2, PYGM, CABP4, MAFF, TRIM36, USH2A, CCDC116, ATP1B2, MFSD2A, IGFALS, IGSF1, CDH15, KRT13, NUP210L, GDF9, NUAK1, TRIM54, CXADR, ZNF580, KLHL21, RASSF10, GZMM, SVOP, CELF3, C1QL4, TPH2, THSD1, CCNA1, SLC22A1, POU3F3, NKX3-1, ZSWIM6, SLC11A1, DMRTA2, P2RX2, COL17A1, IL25, MUC20, WNT7B, PKD1L3, CHAT, NEFH, PPP1R27, MISP, LRRN4, FCER1G, BEND3, AMH, BHLHE23, NPBWR2, SYT6, MUC16, PHOX2B, MATN1, VSX2, GATA5, ARMC5, SLC34A1, PTGER3, TUBB4B, C9, RNF223, KCNK7, CBX4, PRDM13, KRT16, OVGP1, DUSP9, SCNN1D, HSPA1B, MAPK8IP2, TMPRSS9, SMIM24, ENTREP1, CKB, MMRN2, FOXD3, FGF11, RPS6KA1, DLX6, ONECUT2, HSPA1A, DIO3, HES6, CHST13, NTRK1, SOX3, TUBB2B, NEFM, TRPM5, LMX1A, SOX1, CA1, KDM4F, SHISA2, SLC35E4, GPR151, ZNF703, RBFOX3, SLC6A20, FOSB, C9orf152, SOX14, WNT11, ADCYAP1, RGS9BP, SP9, CLEC20A, FOXJ1, LAX1, PHLPP1, CABLES1, NPAS4, MEIOSIN, PIM3, BEST2, FSCN2, SACK1A, LGALS4, AVPI1, TUFT1, SULT2B1, RPS6KL1, UBOX5, PLA2G10, HBM, ZSCAN10, ARX, ALOX12, CCDC17, HOOK1, GLRA1, CNTFR, PAQR9, PNP, PACSIN1, FOXI3, NEXMIF, EN2, SLC17A7, HOXD1, SMTNL2, WFIKKN2, H2AC25, TRIL, ZSCAN4, BMP8B, OTX1, FOXD4L6, KL, GPBAR1, MYO1G, LDHC, RUNX3, AVP, ATP6V0C, RHOV
Column: elife-46339-supp3.xlsx-a_wt_ICP4_positive-Gene_name
Caption: as compared to both ICP4– and mock-infected cells in the bulk RNA-sequencing (Figure 4A, **Supplementary file 3a**)  Analysis of genes upregulated in ICP4-positive sorted cells.(A) Genes that are upregulated in ICP4-positive cells (after wildtype infection). (B) GO annotations associated with genes from tab (A). (C) Transcription factors that are enriched in the promoters of genes from tab (A). (D) Genes that are upregulated in ICP4-positive cells (after ΔICP0 infection). (E) GO annotations associated with genes from tab (D). (F) Transcription factors that are enriched in the promoters of genes from tab (D)

Paper: PMC6570482
